Paper: PMC8372481
Gene lists read by software from the paper's tables and supplementary files (Rummagene). Names were converted to human gene symbols, whatever the organism studied; row order is not kept.

Column: mmc5.xlsx-4_Interaction_protein_with_CoV2-Unnamed_1
Caption: Multimedia component 5
Genes (51): G3BP2, TBK1, MYCBP2, FBLN5, PCNT, DNMT1, PRIM2, HECTD1, NSD2, GOLGB1, RAP1GDS1, CSDE1, DDX21, FBN2, CHPF, NUP88, USP13, NUP54, NUP58, CEP350, GIGYF2, CENPF, PRKAR2B, GCC2, NIN, CEP250, G3BP1, CNTRL, HS6ST2, PRIM1, CDK5RAP2, PDE4DIP, ACSL3, ZYG11B, DDX10, SPART, AKAP9, MAPK1, RBM28, RIPK1, CEP135, CUL2, ERC1, NUP214, FBN1, NUP98, POLA1, RPL36, TCF12, HDAC2, CEP112

Column: mmc5.xlsx-4_Interaction_protein_with_CoV2-Unnamed_8
Caption: Multimedia component 5
Genes (31): CHPF, MAPK3, CEP112, PCSK6, CYB5R3, GCC2, HECTD1, DNMT1, PRKAR2B, HDAC2, PRIM2, PCNT, POLA2, POLA1, USP13, NUP62, CENPF, NSD2, GOLGA2, PRIM1, FBLN5, GOLGB1, GOLGA3, CEP135, CHPF2, FBN1, FBN2, CNTRL, HMOX1, NUP54, RBX1

Column: mmc5.xlsx-5_CAL51_vs_lung_tissues-CAL-51_infection_vs_CAL-51_and_lung_tissues_of_COVID-19-positive_patients_vs_healthy_persons
Caption: Multimedia component 5
Genes (332): FAM135A, RNF216, ZC3H6, FZD4, MBIP, LGALS9, S100PBP, NFATC3, ZNF440, ZNF766, TACC1, TSC1, PSENEN, TARS3, NR1D2, NFKBID, AKAP13, ITSN1, MAP4K5, EIF3A, REV3L, RALBP1, ACAT2, PER3, DENND4C, CDKN2AIP, USP48, ZNF700, SREK1, ZC3H7A, ATRX, FAM32A, OXCT1, ITPR1, RSF1, B3GALNT2, MNAT1, LAMP3, ZZEF1, LAMA2, ATP1A1, SEC23IP, TRPC6, TBCEL, GPN3, DHX32, TFIP11, UBC, RNMT, DAAM1, FAM13A, PRR14L, DAPP1, GAPVD1, MLH3, METTL14, DOCK9, TRAK2, PDE8B, EVI5, TMPRSS2, IGSF6, BASP1, CYB5D1, FGL2, ASAP2, TUT4, IFITM2, PDE4DIP, MTIF3, PLAC8, UTP6, DDHD2, FAM20B, MLLT10, DDX23, TRRAP, ZNF343, JAM3, ARHGAP42, NASP, SFT2D1, PPARA, TANC1, MPHOSPH8, PSMD2, ZBTB44, SMC3, PHLPP2, H2BC21, TRIT1, MAT2A, ARHGAP10, VPS8, ADAMTS9, CHD4, ARL13B, EEF1A1, INTS10, GPD1L, PTPN13, BTN3A2, APC, SPARCL1, ASB8, EED, RNF168, HERC2, LRRC1, PPTC7, SON, ZKSCAN5, HS3ST3A1, FUT1, SLC4A1AP, TRMT11, CTCF, THEM4, RBM5, JUND, FFAR2, ZNF394, SNX25, GBP4, KDM4C, NAA35, AMOTL1, HCLS1, CDHR5, MBTD1, HTATSF1, OXR1, STC1, TRIP11, IFI6, MON2, ZCCHC7, DDX55, ZSCAN29, UGGT2, NCALD, ALDH3A1, ZMYM6, COG4, TGFBR1, LUC7L3, CWC22, ZMYM2, CWF19L2, H2BC5, SIGLEC5, VPS54, DDX47, NUP188, TMEM125, MSANTD4, KDM1A, VPS13D, EPC1, MYCBP2, POLR3C, SLK, ZNF155, DOCK1, POLE, TCERG1, DDX5, ABLIM1, LILRB3, ZMYND8, MYO1D, PAN2, NFX1, METTL3, EDNRA, MXD1, CCL2, EXOSC8, RUFY3, DYRK2, RFC1, DCUN1D2, DENND6A, TYW2, VPS39, FAM13B, MYZAP, TRIM22, ORC2, MFAP1, GLT8D1, ABCF1, DHX29, ZNF25, AKAP11, ZNF407, MCM7, RBM6, LPAR6, CRYAB, STON2, HSPA8, HIRIP3, ZNF318, ZNF160, XRCC6, PPFIBP2, DISP1, PSMC1, LUZP1, CCZ1B, ZBTB10, ENDOD1, HCST, ZNF197, PARP2, PDK4, ARHGAP29, BUD13, LST1, USP40, ZNF622, ADNP2, DSTYK, SLC26A8, UNC13B, SBNO1, TNIK, TTF1, LMO2, NAP1L4, ZNF585B, FASTKD2, PJA1, KCTD20, CNST, RND3, STX11, WNT7B, DHX9, ATG16L1, FAM199X, MRS2, GCFC2, KCTD3, ACTR5, RECK, NOL8, HSDL1, CTR9, AFG3L2, DNAAF9, MPHOSPH10, NDRG1, HECTD1, CGRRF1, LY6G5C, TAF1, HBP1, OLR1, CASP7, SUPT6H, ZBTB24, PIK3R4, ATP5MK, RCOR1, KIF3B, TSR1, ZNF451, EIF2AK4, PCID2, DNMT1, CD37, RIOK2, FKBP1A, GNL3, DCAF13, ZBTB34, ARHGAP32, THAP5, THRB, ELP2, ESF1, RPL7L1, NUMA1, EVI2B, EXOC2, DNAJC7, CTDSPL2, SPI1, IL1A, CYP4F3, SIGLEC14, NDRG2, CCAR1, SIRT1, ZNF761, BBS4, PPIG, RPS3A, SYN1, CEP250, EIF3D, SOS1, MCTS1, RPRD1A, DNAJC18, CSTA, TTC33, ZNF10, ACTL6A, SAA1, REST, WDR75, CAB39L, BCL3, RASIP1, COL12A1, PLCE1, MMP25, TNF, NEBL, HBA1, PRPF39, PITPNB, SIRAL1, TNFSF14, PTCD3, SAFB, GRPEL2, AFF4, ZC3H11A
